Gene lists read by software from the paper's tables and supplementary files (Rummagene). Names were converted to human gene symbols, whatever the organism studied; row order is not kept.

Genes (8): SP1, SP2, SP3, SP4, SP5, SP6, SP7, SP8
Column: 40120_2026_999_MOESM1_ESM.pdf-6-Body

Paper: PMC13615225
